Source: Rummagene, which extracts columns of genes from supplementary tables. Genes are given as human symbols even where the study used another organism, and not in the table's order.

Genes (7): IGF2BP2, CDKN2A, HNF1A, CDKN2B, TCF7L2, KCNQ1, PPARG
Column: fgene-09-00466.nxml--Gene
Caption: Table **3**  Main candidate gene associations for cHOMA-B and log HOMA-IRPPARGIGF2BP2CDKN2ACDKN2BTCF7L2KCNQ1HNF1A

Paper: PMC6194194
